Paper: PMC5387356
Source: Rummagene, which extracts columns of genes from supplementary tables. Genes are given as human symbols even where the study used another organism, and not in the table's order.

Column: 12936_2017_1796_MOESM3_ESM.docx-0-Unnamed_0
Caption: this cohort, with IFN-γ correlating negatively with age in Navrongo and Kintampo (Additional file **3**)  Additional file 3. Association between cytokines and age across the sites
Genes (6): IL10, IL13, IL2, IL4, IL6, IL7
